Paper: PMC5760307
Source: Rummagene, which extracts columns of genes from supplementary tables. Genes are given as human symbols even where the study used another organism, and not in the table's order.

Column: v1.xml-Table_1-Channel
Genes (12): KCNA1, KCNA2, KCNA3, KCNA5, KCNA6, KCNC1, KCND1, KCND2, KCND3, KCNQ4, KCNS3, KCNV2

Column: v1.xml-Table_1-Gene
Genes (14): KCNA1, KCNA2, KCNA3, KCNA5, KCNA6, KCNB1, KCNC1, KCND1, KCND2, KCND3, KCNG3, KCNH2, KCNQ4, KCNS3
